Paper: PMC9276750
Gene lists read by software from the paper's tables and supplementary files (Rummagene). Names were converted to human gene symbols, whatever the organism studied; row order is not kept.

Column: 41416_2022_1748_MOESM4_ESM.docx-0-Genes_sign_UP_in_FAP_tumor_cells
Caption: (epithelial) tumour cells showed atypical expression of FAP (Fig. 3a, b and Supplementary Fig. **S3**)  Table S3
Genes (383): ACP1, AGR2, AGR3, AKR7A2, ALDH1A1, ANKH, APRT, AQP3, AQP5, ARF5, ARF6, ARL5A, ARL6IP4, ARMC10, ATF4, ATP1A1, ATP5F1A, ATP5F1B, ATP5F1C, ATP5IF1, ATP5MC1, ATP5MC2, ATP5MC3, ATP5PF, B3GNT7, BANF1, BCL7B, BIRC5, BTF3, BUD23, C16orf54, C1QBP, C2, CCL15, CCND2, CD74, CDK4, CDX1, CHCHD2, CHPT1, CKAP4, CLCA1, CLDN3, CMIP, CNBP, CNPY2, COMMD6, COPS6, COX5A, COX7A2L, COX8A, COXFA4, CREB3L1, CUTA, CYC1, CYCS, DAP, DDOST, DDX21, DMBT1, DNAJC19, DNPEP, DNPH1, DSTN, DUSP23, EBNA1BP2, EBPL, ECHS1, EEF1A1, EEF1B2, EEF2, EFNB2, EI24, EIF3E, EIF3F, EIF3I, EIF3L, EIF4EBP1, EIF4H, EIF5A, ELAPOR1, EMD, ENSA, ERI3, ETHE1, ETS2, FABP2, FABP5, FAM3D, FAP, FHL2, FOSL1, FOXA3, FOXP4, FRMD4B, FRZB, GADD45A, GDF15, GFUS, GGCT, GGH, GHITM, GMDS, GPX2, GTF3A, GUSB, H2AZ1, H2AZ2, H4C3, HBEGF, HEPACAM2, HES6, HINT1, HMGB1, HMGB2, HMGN1, HMGN2, HMGN3, HNRNPA0, HNRNPA1, HNRNPA2B1, HNRNPA3, HNRNPUL1, HPCAL1, HSD17B10, HSP90B1, ICA1, IFI6, IFITM3, IFT20, IGFBP2, IGFBP5, INPP1, ITLN1, JAGN1, JTB, KCTD12, KDELR2, KIAA0040, KLK1, KLK12, KRT18, LAGE3, LAMA1, LAPTM4B, LGALS4, LMAN1, LRRC26, LRRC59, LSM4, LSM5, LTAP1, LYZ, MANBAL, MANF, MAPK13, MARCKSL1, MATN2, MCL1, MCRIP2, MDH2, MEST, METTL5, MGST1, MICOS10, MLEC, MMAB, MORF4L2, MPC2, MRPL11, MRPL20, MRPL23, MRPL24, MRPL3, MRPL37, MRPS15, MRPS35, MTDH, MYDGF, MZT2B, NACA, NBEAL1, NCOA7, NDUFAB1, NDUFAF4, NDUFAF8, NDUFB1, NDUFB2, NDUFB8, NDUFB9, NDUFC1, NDUFC2, NENF, NHP2, NME1, NQO1, NUCB2, NUCKS1, ODC1, OSTC, P4HB, PABPC1, PARK7, PARP1, PCBD1, PCBP2, PCSK1, PDIA3, PDXDC1, PEBP1, PFN1, PHB1, PHB2, PHLDA1, PLA2G2A, PLP2, PLPP5, POLD2, PPP1CC, PPP1R14B, PPP1R1B, PRDX1, PRDX4, PRSS2, PSMA7, PSMB2, PTGES3, PTTG1, PYURF, RAB4A, RACK1, RAD23A, RAN, RANBP1, RAP1GAP, RAP2B, RBM3, RBMX, RBP4, REG4, REXO2, RND1, RPA3, RPL10, RPL10A, RPL11, RPL12, RPL14, RPL15, RPL17, RPL18A, RPL19, RPL21, RPL22, RPL23, RPL23A, RPL24, RPL26, RPL27, RPL29, RPL3, RPL30, RPL32, RPL35A, RPL36A, RPL37, RPL37A, RPL39, RPL4, RPL41, RPL5, RPL6, RPL7, RPL7A, RPL8, RPL9, RPLP0, RPLP1, RPN2, RPS10, RPS12, RPS13, RPS14, RPS15A, RPS16, RPS17, RPS2, RPS20, RPS23, RPS24, RPS26, RPS27A, RPS28, RPS3, RPS3A, RPS4X, RPS5, RPS6, RPS7, RPS8, RPS9, RPSA, RSL1D1, RTRAF, SEC11C, SEC61B, SELENOM, SELENOP, SERBP1, SERP1, SERPINA1, SET, SF3B5, SFPQ, SIVA1, SLC12A2, SLC1A5, SLC25A33, SLC25A5, SLC25A6, SLC44A3, SMCO4, SMDT1, SMIM19, SMIM31, SNRPB, SNRPC, SNRPD1, SNRPE, SNRPF, SOD1, SPCS1, SPDEF, SPINK1, SPINK4, SRM, SRP9, SRSF3, SRSF9, SSR2, SSR3, SSU72, ST6GALNAC1, ST6GALNAC4, STMN1, STOML2, STRAP, STXBP1, SUB1, TCEA1, TCEA3, TESC, TGFBI, TIMCC, TLNRD1, TM9SF3, TMA7, TMED2, TMEM106C, TMEM14A, TMEM14B, TMEM183A, TMEM263, TMEM98, TOMM7, TPD52, TPSG1, TRAF4, TSPAN13, TSTD1, TTC39A, UAP1, UBA2, UBALD1, UBE2L6, UBE2S, UQCRH, XBP1, YBX1, ZCRB1, ZFP36, ZNF511, ZNF706

Column: 41416_2022_1748_MOESM4_ESM.docx-0-Genes_sign_DOWN_in_FAP_tumor_cells
Caption: (epithelial) tumour cells showed atypical expression of FAP (Fig. 3a, b and Supplementary Fig. **S3**)  Table S3
Genes (365): ABCA7, ABHD11, ABL2, ABTB1, ACHE, ADAM8, ADAM9, ADAMTS9, AFDN, AGRN, AHNAK2, ALDOA, ALS2CL, AMIGO2, AMN, ANGPTL4, ANKRD36C, ANXA1, ANXA3, APLP2, APOL1, ARHGAP27, ARHGEF16, ARL6IP1, ARRDC2, ARRDC4, ASS1, AVPI1, BAIAP2L1, BCL2L1, C12orf75, C19orf33, C4BPB, C6orf15, CAMK2N1, CAPG, CAPN2, CARHSP1, CAV2, CAVIN3, CCL20, CCND1, CCNL1, CD24, CD44, CD55, CD59, CDA, CDH1, CDKN1C, CDKN2A, CDKN2B, CEACAM1, CEACAM5, CEACAM6, CEBPB, CFLAR, CIB1, CKB, CLDN23, CLIC3, CLOCK, CLTB, COL6A1, COX6B2, COXFA4L3, CRYBG2, CST6, CSTB, CTNNA1, CTSA, CTSD, CTSE, CTSS, CTSZ, CXADR, CXCL1, CXCL2, CXCL3, CXCL5, CXCL6, CYSRT1, DDIT4, DEPP1, DHRS9, DNAJC5, DOCK6, DSG2, DSP, DST, DTX2, DUOX2, DUOXA2, DUSP1, DUSP10, DUSP5, DYNC1I2, DYNC2I1, DYNLRB1, ECE1, ECM1, EFHD2, EFNA1, EGLN3, EGR1, EHBP1L1, ELF3, ELOB, EMP1, EMP3, EPS8, EPS8L1, EPS8L2, ERBIN, ERO1A, FAM3C, FDPS, FLNA, FLNB, FOS, FUS, FUT3, G0S2, GADD45B, GBP2, GCNT3, GNAI2, GOLM1, GPRC5A, GPX4, GRN, GTF2I, GUCA2A, H2AJ, H2BC5, HERPUD1, HES1, HEXIM1, HIP1R, HK2, HMGA1, HOOK3, HP1BP3, HSBP1L1, HSPA1A, HSPA1B, HSPA6, HSPB1, HSPG2, ID1, ID2, IER5, IER5L, IFI27, IFRD1, IL23A, IL32, IRF7, ISG15, ISG20, ITGA3, ITGB1, ITGB4, ITGB8, JPT1, JUN, JUND, JUP, KCNN4, KLF2, KLK10, KLK8, KMT2E, KRT17, KRT19, KRT23, KRT6B, KRT7, LAMB3, LAMC2, LCN2, LDHA, LITAF, LMO7, LMTK3, LPIN2, MACC1, MAFB, MAL2, MALL, MAP1LC3A, MAP1LC3B, MELTF, MET, MLPH, MMP14, MMP7, MSLN, MST1R, MT-ND4L, MT-ND5, MT1G, MT1X, MUC1, MUC12, MUC3A, MUC4, MVP, MXD1, MXRA5, MYH14, MYL12A, MYL12B, MYL9, MYO6, MYO7B, N4BP2L2, NDRG1, NFKBIZ, NIBAN2, NICOL1, NOSIP, NR1D1, NTHL1, OSR2, PDZK1IP1, PELI1, PERP, PGK1, PHLDA3, PI3, PIEZO1, PIM1, PKM, PKN2, PKP3, PLAAT3, PLAT, PLAU, PLCG2, PLCXD1, PLEC, PLK3, PLOD2, PLS1, PLXNB2, PMEPA1, POLR2J3, PPARD, PPP1R16A, PRDX5, PRP4K, PRSS22, PRSS3, PRSS8, PSAP, PSCA, PTBP3, PTGS2, PTTG1IP, QSOX1, RAB4B, RAMP1, RASSF7, RDH10, RHBDF1, RHOB, RHOC, RHOD, RHOF, RNASET2, RND3, RNF103, RNF223, RNMT, RRAS, RRBP1, RSRC2, RSRP1, S100A10, S100A11, S100A13, S100A2, S100A4, S100A6, S100P, SAT1, SCAND1, SDC1, SDC4, SDCBP2, SELENOW, SEMA3B, SERPINE2, SLC16A3, SLC17A9, SLC25A29, SLC38A2, SLC44A4, SLC6A14, SLC6A8, SLPI, SMIM5, SOD2, SOX4, SPATS2L, SPINT1, SPON2, SPTAN1, SQSTM1, SRD5A3, ST14, SULT2B1, SUN1, SUN2, TAF7, TAGLN, TAX1BP1, TAX1BP3, TCF25, TCIM, TFF1, TFF2, TIMP1, TIMP2, TLE4, TLE5, TM4SF1, TMBIM1, TMC5, TMC6, TMEM120B, TMEM160, TMEM165, TMEM63A, TMPRSS2, TMSB10, TMSB4X, TNFAIP3, TNNC2, TP53INP2, TRIM29, TRIM31, TRPM4, TSC22D3, TSPAN1, TSPAN8, TSPYL2, TTF1, TXNIP, UBB, UBE2H, UNC93B1, UPP1, USP53, VAMP8, VEGFA, VPS4B, VWA1, WFDC3, WSB1, YPEL3, YPEL5, ZFP36L1, ZMYND8

Column: 41416_2022_1748_MOESM3_ESM.docx-0-Genes_sign_UP_in_FAP_stromal_cells
Caption: identified 395 genes that were significantly higher expressed in FAP-expressing stromal cells (Supplementary Table **S2**)  Table S2
Genes (385): ABL2, ACTA2, ACTB, ACTG1, ACTN1, ACTR3, ADAM12, ADAMTS12, ADAMTS2, AEBP1, AGR2, ALDH1A3, ALDOA, ANGPTL2, ANGPTL4, ANKH, ANKRD28, ANTXR1, AP2S1, APOD, ARF4, ARL4C, ARPC2, ASPN, ATP6V0B, B4GALT1, BASP1, BCAT1, BGN, BHLHE41, BICC1, BMP1, C1QTNF6, C1orf122, C3, C5orf46, CA12, CALB2, CALU, CAPG, CAPZB, CCDC34, CCL20, CCL3, CCN1, CCN2, CCN4, CD276, CD82, CD99, CDH11, CDK4, CERCAM, CFI, CFL1, CHI3L1, CHN1, CHPF, CKAP4, CLEC11A, CMTM3, CNIH1, CNN1, CNN2, COL10A1, COL11A1, COL12A1, COL15A1, COL16A1, COL1A1, COL1A2, COL3A1, COL5A1, COL5A2, COL6A1, COL6A2, COL6A3, COL7A1, COL8A1, COMP, COPZ2, COTL1, CPXM1, CRABP2, CREB3L1, CST1, CTHRC1, CTSB, CTSK, CXCL1, CXCL2, CXCL3, CXCL6, CXCL8, CYP1B1, DCBLD1, DDIT4, DES, DIO2, DPYSL3, EFEMP2, EGFL6, EIF4E2, EMILIN1, ENAH, ENC1, ENO1, EPSTI1, EPYC, ERRFI1, EVA1A, F2R, FAM20C, FAM3C, FAP, FBXO32, FGF7, FHL2, FIBIN, FKBP10, FKBP11, FKBP7, FMOD, FN1, FNDC1, FSCN1, FSTL1, FTH1, FTL, G0S2, GAPDH, GAS1, GEM, GGT5, GJA1, GJB2, GLIPR1, GLT8D2, GOLM1, GPX7, GPX8, GREM1, GSTO1, HCFC1R1, HDLBP, HIF1A, HILPDA, HOPX, HSPA5, HSPA6, HTRA1, HTRA3, ID3, IER3, IGF1, IGFBP3, IGFBP4, IGFBP5, IGFL2, IKBIP, IL32, IL6, IL7R, INAFM1, INHBA, ISLR, ITGA11, ITGA5, ITGAV, ITGB1, ITGB5, ITGBL1, KDELR1, KDELR2, KDELR3, KIAA0930, KIAA1217, KLF6, KRT18, KRT19, KRT8, LDHA, LGALS1, LMAN1, LMCD1, LMO7, LOX, LOXL1, LOXL2, LRRC59, LTBP1, LTBP2, LUM, LXN, LY6E, MAGED1, MANF, MARCKSL1, MATN3, MDFI, MDK, MEST, MFAP2, MICAL2, MIF, MMP1, MMP11, MMP14, MMP2, MMP23B, MMP3, MMP7, MPZL1, MRC2, MT1E, MT1F, MT1X, MT2A, MXRA5, MXRA8, MYDGF, MYH10, MYH9, NBL1, NICOL1, NINJ1, NME1, NME4, NNMT, NREP, NRP2, NTM, OLFML2B, OST4, OSTC, P3H1, P3H4, P4HA1, P4HB, PALLD, PCOLCE, PDGFC, PDGFRB, PDGFRL, PDLIM2, PDLIM3, PDLIM4, PDLIM5, PDLIM7, PDPN, PERP, PFN1, PGAM1, PGK1, PHLDA3, PKM, PLAU, PLAUR, PLIN2, PLIN3, PLOD1, PLOD2, PLPP4, PLXDC2, PODNL1, POSTN, PPIB, PPIC, PRAF2, PRDX4, PRELID1, PRRX1, PRSS23, PTGDS, PTK7, PTTG1IP, PXDN, PYCR1, RAB31, RAI14, RARRES1, RARRES2, RBP4, RCN1, RCN3, REG4, RGS3, RIN2, RPL22L1, RPL28, RPLP1, RUNX1, RUNX2, S100A11, S100A16, SAR1A, SDC1, SEC13, SEC24D, SEC31A, SEC61A1, SEC61G, SELENOM, SEPTIN11, SERPINE1, SERPINE2, SERPINF1, SERPINH1, SEZ6L2, SFRP2, SFRP4, SGK1, SH3BGRL3, SH3PXD2A, SLC12A8, SLC16A3, SLC20A1, SLC39A14, SLC44A1, SLC6A6, SOD2, SOX4, SPARC, SPATS2L, SPHK1, SPINK4, SPOCK1, SPON1, SPON2, SRPX2, SSR3, STEAP1, STEAP2, SUGCT, SULF1, SULF2, SURF4, SVIL, TAGLN, TAX1BP3, TDO2, TFF1, TGFB1, TGFB3, TGFBI, THBS1, THBS2, THY1, TIMP1, TIMP2, TIMP3, TMED3, TMED9, TMEM158, TMEM167A, TMEM208, TMEM45A, TMEM98, TMSB10, TNC, TNFAIP3, TNFAIP6, TNFRSF12A, TPBG, TPI1, TPM1, TPM2, TPM4, TTC3, TUBA1C, TUBB, TWIST1, TYMP, UNC5B, UQCC2, VCAN, VGLL4, VMP1, WIPI1, WNT2, WNT5A, WTAP, YIF1A, ZFAND2A, ZYX

Column: 41416_2022_1748_MOESM3_ESM.docx-0-Genes_sign_DOWN_in_FAP_stromal_cells
Caption: identified 395 genes that were significantly higher expressed in FAP-expressing stromal cells (Supplementary Table **S2**)  Table S2
Genes (225): A2M, ABCA8, ADAM28, ADAMDEC1, ADAMTS1, ADD3, ADH1B, ADIRF, ALDH1A1, ANAPC16, ANGPTL1, AP1S2, APLP2, APOE, ARHGAP15, BCAM, BMP4, BTG1, BTG2, C7, CADM3, CALM2, CAV1, CAVIN2, CCL11, CCL13, CCL2, CCL8, CCN5, CCNL1, CD320, CD36, CD59, CD74, CD81, CD9, CDKN1A, CEBPD, CFD, CIRBP, CKB, CLDN5, CLEC3B, CLU, CNBP, COX7A1, COXFA4L2, CRIP2, CRYAB, CSRP2, CST3, CTSC, CXCL12, CXCL14, CYGB, DDX5, DNAJA1, DPT, DST, EBF1, EFEMP1, EGR1, EIF1, EMP2, EPB41L2, EPHX1, F10, F3, FABP1, FABP4, FABP5, FAM107A, FCGRT, FHL1, FOS, FOSB, FRZB, FUS, FXYD1, GADD45B, GADD45G, GNG11, GPM6B, GPX3, GSN, H3-3B, HAPLN1, HLA-A, HLA-C, HLA-DPA1, HLA-DPB1, HLA-DRA, HLA-DRB1, HLA-DRB5, HLA-E, HSP90AB1, IER2, IFI27, IGFBP6, IL6ST, INTS6, IRF1, ITIH5, ITM2A, ITM2B, JCHAIN, JUN, JUNB, KLF2, KLF4, LGI4, LITAF, LMNA, LSP1, LTBP4, MAFF, MATN2, MEF2C, MFAP4, MFAP5, MGLL, MGP, MT-ATP6, MT-CO2, MT-CO3, MT-CYB, MT-ND1, MT-ND2, MT-ND3, MT-ND4, MT-ND5, MT1M, MYC, MYH11, MYLIP, N4BP2L2, NDRG2, NFIA, NFIB, NFKBIA, NHERF2, NOP53, NOVA1, NRN1, OGN, PCOLCE2, PDK4, PDLIM1, PEBP1, PHGR1, PI16, PLAC9, PLAT, PLPP1, PLPP3, PLVAP, PMP22, PNISR, PNRC1, PPP1R10, PPP1R14A, PPP1R15A, PRNP, PROCR, PTN, RAMP2, RBP1, RGS5, RHOB, S100A4, SAMHD1, SCARA5, SCN7A, SCPEP1, SELENOP, SELENOW, SEMA3B, SERTAD1, SFRP1, SKP1, SLC2A3, SLPI, SNCG, SOCS3, SOD1, SOD3, SON, SORBS2, SPARCL1, SPP1, SPRY1, SPTBN1, SRGN, SRP14, SRSF3, SRSF5, SRSF7, STAT3, STMN2, STOM, TACC1, TCF21, TCIM, TFPI, TGFBR2, TINAGL1, TM4SF1, TMEM100, TMEM176A, TMEM176B, TMEM59, TNXB, TPPP3, TSC22D3, TXNIP, UBB, UBC, VAMP2, VAMP5, WSB1, YBX3, ZBTB16, ZC3HAV1, ZFP36, ZFP36L2
